Gene lists read by software from the paper's tables and supplementary files (Rummagene). Names were converted to human gene symbols, whatever the organism studied; row order is not kept.

Genes (8): CD36, CD80, CXCL10, FCER2, IL10, IL12B, MRC1, TNF
Column: v1.xml-Table_1-Gene

Paper: PMC13770989
